Paper: PMC13665330
Gene lists read by software from the paper's tables and supplementary files (Rummagene). Names were converted to human gene symbols, whatever the organism studied; row order is not kept.

Column: v1.xml-Table_1-Biomarker
Genes (18): GDNF, CDCP1, CCL20, GFAP, IL6, CCL13, IL12B, CCL28, CXCL9, CCL4, HGF, TSLP, IL4, CCL3, ENO2, IL20RA, CD40, KITLG
